Paper: PMC4687928
Source: Rummagene, which extracts columns of genes from supplementary tables. Genes are given as human symbols even where the study used another organism, and not in the table's order.

Column: pone.0145301.s001.xlsx-Supplementary_table1-Gene_name; pone.0145301.s001.xlsx-Supplementary_table1-ensg_id
Caption: average mRNA levels in a group of 2 to 7 tissues including urinary bladder (**S1 Table**)  All urinary bladder elevated genes.(XLSX)  Click here for additional data file
Genes (82): ACER2, ACOXL, ADGRF1, ALKAL1, ATP1A4, BDKRB1, BMP3, BPIFA1, BTBD16, CAPNS2, CCR4, CCR8, CHI3L1, CHRDL2, CLEC3A, CTHRC1, CXCL1, CXCL5, CXCL6, CYP1A1, CYP24A1, DHRS2, DKK1, DUOXA2, EDARADD, FOXQ1, FSTL4, GRHL3, HAS3, HOXA1, HOXA13, HOXB8, HPGD, HS6ST3, IL17A, IL19, IL1RAPL2, IL24, IL26, IL9R, KRT17, KRTAP5-9, LYPD6B, MMP13, MMP2, MSX2, MYO3B, NOS2, OSTN, P2RX1, P4HA3, PADI3, PCP4, PCP4L1, PI16, PLA2G2F, PTGS2, RBFOX3, SELE, SELL, SERPINB4, SFRP2, SHH, SHISAL1, SLC14A1, SLITRK6, SNCG, SNX31, SPOCD1, SPTSSB, TMC1, TRIM31, TRPA1, TTLL8, UGT1A6, UPK1A, UPK1B, UPK2, UPK3A, UPK3B, WNT5A, WNT7B

Column: pone.0145301.s002.xlsx-Supplymentary_table2-Gene_name
Caption: An analysis of the group-enriched genes (Fig 1D and **S2 Table**)  The 23 group enriched genes.(XLSX)  Click here for additional data file
Genes (23): ACOXL, BPIFA1, CAPNS2, CHRDL2, CYP1A1, DHRS2, GRHL3, HOXA13, IL19, IL24, LYPD6B, NOS2, PADI3, PLA2G2F, RBFOX3, SELL, SERPINB4, SHISAL1, SNX31, TTLL8, UPK1A, UPK3A, UPK3B
